Gene lists read by software from the paper's tables and supplementary files (Rummagene). Names were converted to human gene symbols, whatever the organism studied; row order is not kept.

Genes (7): BAG6, CLIC1, WHR1, GPANK1, C6orf47, PRB3, MSH5
Column: main.nxml--Grid_Type
Caption: Nusselt number values at various grids are plotted in Fig. 2. and listed in **Table 2**  Grid sensitivity test with φ = 0.1, β = 0.1, Rd = 1, and PrSA = 6.45G1G2G3G4G5G6G7G8G9G10G11G12

Paper: PMC9264024
